Paper: PMC11929205
Gene lists read by software from the paper's tables and supplementary files (Rummagene). Names were converted to human gene symbols, whatever the organism studied; row order is not kept.

Column: 40164_2025_635_MOESM1_ESM.pdf-0-Gene
Genes (5): CXCL10 CXCL12 MMP14 PTGS2 SPP1

Column: 40164_2025_635_MOESM1_ESM.pdf-3-HLA-DRA
Genes (34): ADAMTSL5 ADAP1 ADARB1 AEBP1 BATF2 BCAM BEND5 CADM3 CCL5 CD74 CELSR1 COL4A3 EGR1 HCK HLA-DMB KCNJ12 LBP LXN NCF2 NES NGFR PCDHGA3 PTK2B RARRES1 RIGI RPL22L1 SCN2A STRA6 SUSD3 TGFB2 TNFSF9 TRHDE TRPC4 TRPC6

Column: 40164_2025_635_MOESM1_ESM.pdf-4-ARHGEF28
Genes (36): ASB5 BPI CDCA7 CGNL1 CLDN1 DDX60L DYSF EFHD1 ELAPOR2 HGF HLA-DMA HLA-DPA1 HLA-G IGFBPL1 ITPR1 KLHL24 KRT31 KRTAP1-1 LAMA3 LCNL1 LEP MCM10 MMP14 NEO1 NUTM2G PCDHGB2 PCDHGB7 PENK PGM5 PRKCE RGS7BP RHOU TCP11L2 TSHZ2 ZHX2 ZNF618

Column: 40164_2025_635_MOESM1_ESM.pdf-5-AC078817_1
Genes (34): ABCG2 ACER2 ANKFN1 ARHGAP26 ARMC9 BMF CARD11 CCKAR CHRM4 CHRNE CPXM2 CYGB DNER FAM216A FBLN7 FMNL1 GREM2 HAAO HAS2 HMGA2 KCNQ5 LAMA5 MPP7 NTNG1 PCDHGA2 PIK3AP1 PLD5 POLR2J3 POU3F3 RIMS3 RND2 SCFD2 SLC6A6 SLPI

Column: 40164_2025_635_MOESM1_ESM.pdf-6-FOXN3
Genes (31): AKAP12 ALPL ARHGAP23 BAIAP2L2 BCL2L11 CASP7 CD200 DTL EXO1 FAM162B FGD6 FOXL2 FPR1 HSPB8 IFFO2 ITGA11 LBH MMP16 NID2 OLFM2 PDK4 PKIB PLN PPP2R2C S100B SHC3 SLFN13 TFB1M TMEM97 TRPC3 UBE2H

Column: 40164_2025_635_MOESM1_ESM.pdf-7-HECW2
Genes (35): ABHD4 AFMID APBB1IP APOL6 BEX1 CCL28 CDC14B COL4A1 COL4A5 COMMD3 DAPK1 DCLK1 DOK5 DRC11 EBP EXT1 FANCA GPR157 GPR62 IL33 MTSS2 NAA80 NAGS NKX2-2 NLRP3 NRCAM PLCXD1 PLXND1 PROB1 PTPRM SMARCD3 SPATA31H1 ST3GAL1 TSPAN7 ZIC4

Column: 40164_2025_635_MOESM1_ESM.pdf-8-ADGRE2
Genes (30): ABLIM2 ACAT2 ADAMTSL1 ALDOC BRIX1 CCDC74B DCLK2 DDR1 E2F2 FABP3 FZD4 GFOD1 HKDC1 LIF MANF MAPK13 NCOA3 OTOGL PARP14 PCNA PLSCR4 POLE2 PPM1L PTGER2 PURG PYGM SDR42E1 SERPINI1 STON2 THEMIS2

Column: 40164_2025_635_MOESM1_ESM.pdf-9-ZNF208
Genes (39): ADARB2 ATP1A2 CEMIP CMSS1 CRELD2 EMP1 ERG28 ETV1 FHAD1 FLT4 HELLS IRX2 ISL2 KCNC3 KYAT3 LIN7B LRFN4 LYPD1 MALL MDK MFAP3L MOXD1 MYL3 NAPRT NOG PALD1 PDE4A PKMYT1 PLCD3 POLA2 RAD51D RAET1E SEL1L3 SLC5A3 STARD9 TM4SF20 TRABD2A WWP2 ZSWIM5

Column: 40164_2025_635_MOESM1_ESM.pdf-10-AC135977_1
Genes (31): ALDH1A3 CDC6 CELF5 CELSR2 CHODL CLIP4 CLSPN COL4A2 COXFA4L2 DCHS2 ESPN EVL GDF7 IGF2R KISS1 KRT14 KRT23 KRT9 KRTAP1-5 MIX23 MYH14 NUDT8 PADI1 PARVB PRL SAA1 SLC22A23 SLC26A11 TAS1R1 TMT1B TRPM8

Column: 40164_2025_635_MOESM1_ESM.pdf-11-C3orf80
Genes (35): ABCG1 ANKRD29 ASL C2CD4D C8orf58 C9 CDK5RAP2 CFDP1 COX7A1 CTSC GINS2 GOLGA8G HCFC1R1 HK3 KCNK2 KIF12 KLHDC7B MBNL3 MMP23B MSMO1 NHSL3 PAAF1 PCDHGB5 PINLYP PXDN RAP1GAP RBP4 RCAN3 RNF152 RSPO1 TM6SF1 TM7SF2 UHRF1 WDR18 XRCC2

Column: 40164_2025_635_MOESM1_ESM.pdf-12-AL136452_1
Genes (31): ADRA1B AK5 APOE ARL4C ATAD5 ATP6V0A4 C11orf91 CD37 CLEC14A DDIAS DSCC1 ESRP2 GRIP2 GSTT2 GUCY1A2 KCNC4 KCNE4 MLPH MYOM1 NKAIN2 PCDHGA5 PCDHGA9 PRR3 PRSS16 RARA SEMA7A SPAG4 STAT3 TGM5 TMEM25 XDH

Column: 40164_2025_635_MOESM1_ESM.pdf-13-GNS
Genes (31): ABCA1 AKAP19 AMIGO2 BTG3 CCL7 CDC45 CHAF1B CTRC DNAH6 DPF1 FAM111B HNRNPD KIF5C LCA5L MAP3K1 MCAM NPTX1 PDGFC PDGFRB PF4 POLQ PRXL2A RASSF5 SNRPA SUSD2 TENM2 TLCD3A TNFSF10 UNC5B VGF ZNF541

Column: 40164_2025_635_MOESM1_ESM.pdf-14-SEMA3F
Genes (34): AADAC ADAR AGMAT ANOS1 ARHGEF18 B4GALT5 BCL10 CDT1 COL6A6 CYP19A1 DHRS3 DMRTA1 E2F8 EIF3C EME1 GABBR2 KCNN3 LDLRAD4 LMNTD2 MITF MNMIP1 NANOS1 NLRC5 NTAQ1 PARP9 PCDHB14 PCSK6 PI16 PPP2R2B PRRG1 SLC4A3 SMIM10L2B SRM TUBA1B

Column: 40164_2025_635_MOESM1_ESM.pdf-15-PGF
Genes (33): ABCA3 ABCA4 ACSS2 ACTN2 AKR1B10 ANGPT4 ANTXR1 B3GALT9 CDKN2B CSF1 EPHB2 FAM149A GALNT18 HAUS1 IL7R INHBB KIF15 LATS2 LTB RAD51C RNF208 RPS6KA1 SAXO1 SERF1B SMAP2 SNX29 SORBS1 SP110 SPTBN4 SULT4A1 ZBTB32 ZNF367 ZNRF2

Column: 40164_2025_635_MOESM1_ESM.pdf-16-SLC7A4
Genes (26): ABCB9 ARHGAP5 BLM CAV1 DIPK1B EEF2KMT FABP5 FADS1 GALE GTF2H2 HPRT1 HROB HSD17B7 IGSF3 MCM6 MYO15A PCDHGA11 RASEF RXFP1 SCG5 SPRY1 TLCD2 USP43 WDR76 ZHX1-C8orf76 ZNFX1

Column: 40164_2025_635_MOESM1_ESM.pdf-17-AP004782_1
Genes (28): ADRA1D AFAP1L1 C5AR2 CAMKMT CETN2 CHKA CHST15 FDPS FIBIN FN3KRP HHEX NDUFA9 NOS3 PCDHB6 PIK3CD PLTP PTH1R PTPRO QPRT RAB3IP RPTN SAAL1 SLC16A14 SQSTM1 STK38 TMEM107 TMEM217 TUBB

Column: 40164_2025_635_MOESM1_ESM.pdf-18-id
Genes (39): ACTR2 ARPC2 ATOX1 CCT6B CORO1C CRIM1 DLD DSTN FABP5 GSN HAPLN3 ITGB1 LASP1 LGALS3 LTA4H LUM MANBA METRNL NBL1 NEDD8 NME1 PGLS PIP PLA2G2E PRCP PROCR PSMA3 PTMS PVR RAD23B RBM15 RNASET2 SPEF2 TPT1 TSPYL2 UCHL1 UGP2 VEGFA WDR1

Column: 40164_2025_635_MOESM1_ESM.pdf-19-LY96
Genes (42): ACTR3 ADH1C ANXA1 APOB C8B CAPZB CEMIP COL2A1 CTHRC1 CTSA CTSZ CTTN CYCS DBI EXT2 FLNB GDI1 GGH GOLM1 GSTO1 H3-3A HEXB HLA-A HMCN1 HPX IFI30 MAP1B MYL6 NACA PGM1 PRDX1 PSAP PSMB3 RAN RAP1B RPS5 RRBP1 RSU1 SERPINB2 TUBB4A TXNDC17 UBE2N

Column: 40164_2025_635_MOESM1_ESM.pdf-20-LAMB2
Genes (10): ACTN4 CD44 COL11A1 CST6 DYNLL1 FKBP4 FSCN1 MARCKS NRP2 PLS3
